Paper: PMC4668592
Source: Rummagene, which extracts columns of genes from supplementary tables. Genes are given as human symbols even where the study used another organism, and not in the table's order.

Column: v1.xml-Table_1-Formulation
Genes (7): F9, ATP5PF, F5, F2, F3, F7, F8
